Gene lists read by software from the paper's tables and supplementary files (Rummagene). Names were converted to human gene symbols, whatever the organism studied; row order is not kept.

Genes (1486): CRH, SCG2, ZC3HC1, FEZ1, ERO1A, PDCD6, NKX3-1, VPS13C, CSNK2A2, PRKN, RHOB, SMAD3, TMEM106B, LGMN, NDUFA13, PAK2, ADPRS, NANOS3, MTOR, CD44, VPS26A, PPT2, ARHGEF7, GSKIP, FGFR3, EIF4G2, STAT2, JAK3, PTPMT1, MCOLN1, SFPQ, HMOX1, MPO, TIRAP, FGR, NDUFS3, BCL10, PPP2R2A, TRIM22, SAT1, TFDP2, HIC1, AIRE, TLN1, BLK, ELL3, TRIM13, PI4KB, IFI6, P2RX7, PPID, SLC38A9, CS, GLS2, BIRC6, CAMKK2, RUBCNL, TRIB3, ABL1, BAX, LYN, BST2, CTDSP2, TRAF5, PTH, NCK1, CTNND1, ZKSCAN3, USP28, TIMM50, CLTA, AIM2, TMEM150C, EXOC4, RAB3A, PRKACG, IL1B, CHMP2B, USP10, TSPO, RRAGD, ATP6V0A1, STX4, BCLAF1, IQGAP1, BAG5, CEACAM6, RHOG, XBP1, TNF, ABCA2, CTSV, ZEB1, CAPN1, CSNK2A1, CD24, HSPB8, FADD, SRC, CTSB, SDCBP, MILR1, RIPK3, HYOU1, SERPINA1, PRKCB, SH3GLB1, SMG1, ARSG, GRHL2, STRADB, USP13, WIPI2, HSPB1, MAP2K1, CD8B, RIPK1, FASTK, TMBIM6, RAB7A, CXCL12, SUPT5H, SPTLC1, CBS, IL4R, TICAM1, PTPN2, PPP2R1A, TWIST1, GAPDH, GDNF, DEPP1, CASP8, ARMC10, SNAP23, GIT1, NLRP2, ADCY10, VDAC1, MTCL3, BMP5, PJVK, LTBR, GPER1, PRDX4, RHEB, LMO3, KLF12, WWOX, DDIAS, MAVS, SMCR8, MTCL1, DHRSX, FBXW7, DIDO1, IGF1, HDAC6, ADGRE2, TRIAP1, CSF1, FTH1, RALB, ATG101, COA8, FTMT, CDKN2A, C9orf72, TRIM5, RRAGB, CDH3, NOTCH1, MLH1, SH3BP4, CD70, CASP8AP2, CHMP6, KITLG, RAC2, LTF, G6PC2, TMEM39A, CHMP4C, EXOC7, ITPRIP, CASP7, LPCAT3, AP3B2, NAGPA, GSK3B, ANGPTL2, HSPA8, PRELID1, IRF2, EEF1A1, LAMTOR4, ATP23, ACSL5, CALR, ACP2, FASN, NTF3, MEGF11, LGALS3, TMEM14A, TMBIM1, TAB2, HTRA2, CD84, CD28, FGA, ATG7, CYCS, AP3M2, WDFY3, RPTOR, SENP1, MMP13, APOBEC3G, TRIM6, G6PD, TRIM68, ERCC4, BORCS5, IFI27, KL, VPS35, ZMYND11, ERCC6, DDX5, ATG14, AP4M1, DEPDC5, CEACAM3, IRF1, MELK, LAMA3, IGF1R, GSDMB, PLG, PIK3CA, AP4B1, DEF8, VPS33A, SEPTIN4, PIAS4, PIP4K2A, ANKRD13C, MMP1, BCL2, EZR, IFNAR2, RGR, VDAC2, MAN2B1, HTRA1, CAAP1, ACVR1B, ELK1, SKIL, DRAM1, AP3S2, AMBRA1, ACACA, SLC40A1, TSC2, TRADD, IRF9, TPT1, FBXO7, TYROBP, PRKAG1, PLEKHM1, PYCARD, CCN2, SATB1, TRIM34, BRCA2, PRAG1, MAPK7, CDKN1A, CXCL1, PIK3R1, SESN1, HPS6, SLC7A11, TMEM117, BAG6, CTSH, NPC1, GCLM, GSDME, CX3CL1, SNX4, NGFR, ATP6V0C, AKT3, UBA5, SKP2, TNFRSF1B, FLCN, CCDC178, PIKFYVE, TP53BP2, DCC, FANCD2, PIH1D1, PTPN1, TICAM2, FBH1, RETREG3, SHH, AP3S1, PPIF, ITGA2, NACC2, ZNF32, SLC3A2, AFP, CD4, UBQLN1, E2F1, PIP4K2B, ERN2, SELENOS, IL1RAP, BIRC5, SEC22B, CTSG, MT3, LGALS8, SAT2, PDGFRB, CREB3L1, IL1A, MCL1, PLEKHM2, TRPM7, YWHAE, S100A13, SNW1, YWHAG, HRK, CTSE, FBXL2, RHOT2, RTL10, ATP6V1C1, NOD2, IRGM, PDPK1, CHMP2A, RHOA, SVIP, SGMS1, PPIA, FZD5, PADI4, AEN, ING5, ATF6, ASAH1, HTT, MEFV, ABCC1, TPCN1, IFNGR2, GNAI3, SNAPIN, BCL3, CCND1, CSF3, P4HB, ARL6IP5, MTMR3, GATA2, LAMTOR1, PAWR, SLC11A2, MYH14, FGFR1, UNC5B, NFKB1, SQLE, GCSH, ING2, MMP2, SH3RF1, NBN, SHISA5, FAIM, HUWE1, IL13, MAZ, KEAP1, NLRP1, ATG2A, TOPORS, SCARB2, ARSA, ACAA2, ICAM1, LAMTOR3, PLA2G7, SIK2, CTSA, DIAPH1, PIM2, ANXA6, NPC2, AKR1C2, NOS3, TMEM150A, VDAC3, HSP90B1, ATF3, TIGAR, VPS13D, ERBB3, RET, STAT4, CDH2, PGD, CYLD, TLE5, NOX4, MTA1, UBE2K, DNM1L, SNX32, AIFM1, SESN3, EYA2, ITGA5, ADGRG1, AGER, TM2D1, CDK11B, STAT1, PSEN1, ITPR1, PCBP1, CRYAB, FADS2, LACRT, EPO, DNASE2, PLA2G15, SIRT2, CISD1, AGTR2, CPEB2, WDR41, LCK, GPR153, CTNS, KRAS, BMP4, GM2A, CUL1, PLAT, LAT2, PRKRA, ATP5IF1, TAF9, STEAP3, FIS1, CEMIP, CHCHD10, GUSB, AP1S2, TLR4, ANXA5, PRKAA2, CD8A, ATF4, NLRP6, DAP3, TGFB2, NRAS, IL13RA2, SERPINE1, BDNF, SCOC, MYLK, PDCD10, RNF183, PPP2R1B, RAD9A, PRTN3, CCR4, HERC1, EYA4, EEF1A2, GPR15, IDS, RANBP9, LARP1, CAV1, AP1M1, UBE2C, SNAI1, GSDMA, SUMF1, LATS1, GGCT, BMF, SPIB, TLE1, PRKAG2, CHMP7, SLC35F6, BCAR1, EIF2AK2, TMEM109, PERP, SPHK2, SPTLC2, CYBB, MLST8, ATP6V1B1, MTDH, CD300A, TP53INP1, FASLG, FEM1B, ATG2B, BCL2L1, MKNK2, GNPTAB, PINK1, CTSW, ETV4, LAPTM4B, NFATC4, ELAPOR1, HINT1, TIMP1, RACK1, ZNF385A, SYTL4, SPAG9, MAP1LC3B, XIAP, PTGDR, PHB1, ZFYVE16, NLE1, LIPT2, AIFM2, URI1, PTK2B, TFDP1, DLAT, OPTN, RPS7, CD36, PLEKHF1, PIK3CG, FXN, RPL11, NT5E, M6PR, FEZ2, FUCA1, ERP29, MMP11, FSTL1, RPS3, BNIP3, IFNG, BCL2L2, USP30, ATP7A, ADRB2, GLUD1, DEPTOR, PLK1, UBE4B, FERRY3, SFN, STUB1, TPP1, ZBP1, TNFSF12, PLSCR3, ATP6V0D1, CLDN1, DNAJC10, SCN2A, BCL2L10, LAMTOR5, TNFRSF10C, RAC1, PAK4, PPARG, AKT2, BMPR1B, DIABLO, SLC39A14, KDM3A, NLRP3, MTUS2, TRIM27, FAF1, EIF2S1, ATM, SCAF11, BBC3, IL17RA, PPP3CA, CTSO, SHC1, ZBTB7A, PIK3C3, TP53, BSG, GOLGA2, UBE2U, SSTR3, CEACAM1, ATP6V1E1, STAT3, MGAT5, CLTB, IFI16, UNC13D, ARSB, ATP6AP1, ABHD2, PTK6, CCN6, PPP2R5A, DOCK1, TNFRSF10A, NCOA4, INS, GGA2, CDK5, EP300, PEBP1, STXBP1, CP, HIF1A, HMGCR, ORMDL3, MSH2, ALOX5, PPP1R15A, LGALS9, HEXA, NLRC4, DAP, NAGA, ATP2A1, TBC1D25, MAP1LC3C, CYP1B1, PIK3R2, GPR137B, ACSL1, AP3M1, FOXO3, APAF1, NEU1, BIRC3, PIK3R3, RYR2, MAPK1, TMC8, MYO5A, STK24, PTPRC, INSRR, FYN, MFF, HRAS, CTSL, LAMP2, LGALS1, PLA2G3, HSPA5, PIP4K2C, TAAR9, MAP3K5, CA9, DDIT3, GNPTG, AP4S1, TRIM38, TUBB3, CXCR3, FOXK1, GAB2, SIAH1, RNF5, PDIA3, YWHAZ, YWHAQ, PRF1, ZNF205, SSTR5, CDK5R1, HAVCR2, PRKAB1, JAK1, PHIP, VAMP8, IFNB1, EXOC8, BLOC1S2, DAPK2, CLN3, CTSD, SIRT3, UBQLN2, MTMR8, CARS1, CASP12, CALCOCO2, GPR137, NTRK2, SLC31A1, ZNF385B, CCN1, CFLAR, CASP3, SORL1, SORT1, CHGA, HSPA1A, ATP6V0A2, VPS4A, CD68, IVNS1ABP, GSTP1, TRIM14, CD151, CD63, GCC2, NME5, BECN1, NT5C, FAIM2, SIVA1, MAP2K2, SNCA, GAA, EEF2K, RAF1, MDM2, TAAR5, KRT18, ARF6, ERBB2, TIMP3, HK2, PSAP, FYCO1, MPV17L, IKBKE, SMAD4, COL4A2, PLAU, PEA15, ZNF622, DAPK3, AKT1, TCIRG1, SYVN1, GNAI2, UVRAG, ZSWIM2, UFL1, PELI3, SOD2, TRAF1, PDHA1, ACER2, SLC1A5, PPP3CC, SIRPA, IREB2, CASP10, ATP6V1A, RAB8A, CTSF, CUL4A, TMEM150B, IL6R, PRKAG3, LAMP3, SEMA7A, NCK2, PPP1R13B, JMY, MCU, PDK4, ALOX15, EMC2, GLUD2, PHB2, SGSH, EIF4G1, COL13A1, EYA3, FOXP3, JUN, CAPN2, TRIM39, AP3B1, FNIP2, DAB2IP, MADD, DBT, TOMM7, TCF7L2, NPRL2, CHMP1A, ITGAV, GSDMD, MT1G, HYAL2, MAPK8, ITGA6, PARP1, INHBB, INCA1, RBL2, HMCN1, UFC1, BACH1, PAK3, DDX47, KLHL22, MTM1, GBA1, PPARD, USP47, FGF10, CHMP3, TERT, FOXO1, BRMS1, USP33, SERINC3, MAPK8IP1, TNFRSF25, MARK4, MUL1, FHIT, CAPNS1, CD164, KDM4A, WDR24, DEDD2, POLB, G0S2, STK25, BDKRB2, ARF1, ATP6V1H, EIF2AK3, SGPL1, ENTPD1, WASHC1, CLTC, PTPN22, CDKN3, BCL2L12, FGF2, TMEM39B, PLK2, ATP2A3, CHMP4B, POU4F1, PDHB, TRIM32, GATA1, MRGPRX2, VNN1, ACP5, ERN1, CLEC16A, HYAL1, DYRK2, PIN1, IL17A, BIK, DSTYK, HSBP1, RPL26, SYNPO2, KIF2C, LY96, NR4A3, LAT, ATP6V1B2, GALC, ITGB4, PMAIP1, BORCS6, RAB39B, PSMD10, SPATA2, DDRGK1, MAP6, VAMP7, GHITM, EPHA2, EGFR, LTB4R2, RNF152, SREBF2, MTMR4, PDK1, AGA, BCL2L14, CIB1, MUC1, SNX16, TFEB, SCFD1, ATP6V1D, YBX3, IL12A, RNF41, WDR35, WDR6, SFRP2, NTRK1, STAT5B, CASP5, PF4, GSK3A, ZDHHC3, RRP8, ELANE, BNIP3L, SP100, SNX6, FES, CDKN1B, TAB3, DCN, CHMP5, CIDEB, BAG1, BLOC1S1, AKR1C3, VPS37A, CUL5, CISD2, ATG13, E2F2, AP4E1, RNF146, PRODH, CPTP, GZMB, LAPTM4A, CASP9, RELA, IDUA, KDR, RPS6KB1, PIK3CB, DLST, HGF, EXOC1, CTNNB1, PDX1, HAX1, SRPX, TRIM31, CHEK2, PTGS2, TBC1D14, RAB3GAP1, GATA4, MMP9, EZH2, ACSL4, SLC8A1, IGF2R, CREB3, RTKN2, MYC, NAGLU, ATP5MC3, PLCG1, JAK2, NR4A2, IKBKB, MANBA, AGT, SLC2A1, PSME3, CAMK2B, SESN2, FGB, ABL2, TREM2, TGFB1, SNX5, PCGF2, MAPK9, OGG1, CCR7, PML, ATP6V1C2, ADRA1A, FOXK2, GLA, HGSNAT, RRAGC, LIAS, MNX1, IL4, CTSZ, RAB3GAP2, MFSD8, CAMP, RBCK1, SYK, MYD88, NOC2L, RPS27L, UFM1, GGA1, HIP1R, PTK2, ARRB2, GPX4, LAPTM5, PPP2CA, CSF2, RUFY4, PDCD5, LGALS12, FTL, HIP1, CPLX2, ACVR1, SMPD1, GLO1, TAF9B, ACSF2, ATP6V1G2, PBK, ATP6V0E2, PIDD1, DNAJA1, CD27, ANGPTL4, MLLT11, TSG101, KAT8, BAG3, EIF2AK4, HEXB, GDF2, STK3, YWHAB, PDGFB, OTUB1, LEPR, LPAR1, ZEB2, RMC1, YWHAH, SQSTM1, CHMP4A, MID2, SLC25A5, ABCB9, CSPG4, FER, LRRK2, UMOD, TRIM8, MSH6, STXBP2, HIPK1, POU4F2, MNT, ACSL6, AVP, ITGA4, ENTPD4, ARHGEF2, IL10RA, FIGNL1, TMEM102, TPM1, NFS1, CD3E, TLR2, NFE2L2, INHBA, SOD1, IL7, PSAPL1, SP1, PTHLH, GPX1, HTR2B, PFKFB3, RNF181, CLTCL1, SIRT1, NOX3, PIK3C2A, UBB, TRAF7, PRKAA1, NAT1, SELENOK, RIPK2, TP73, BCL2L15, HMGB2, AP1S3, IL1R1, STING1, RUBCN, MARCHF7, WAC, NOL3, CXCR4, DDIT4, KIF25, NOD1, TLR3, MSLN, AR, TNFRSF12A, GABARAP, CHAC1, AKR1C1, PRKCI, SPINK1, TNK2, PRKAB2, ATP13A2, RRAGA, PRNP, AP1S1, TPD52L1, GOT1, BCL2A1, FAM162A, ZNF304, TPCN2, PARK7, GALNS, PLPP2, HGS, TF, CPT1A, BMP6, IL19, AUP1, ACSL3, EPM2A, STBD1, BCAP31, KRT8, CHUK, BRSK2, CTSS, NEDD4, TGFBR1, THBS1, PRKD1, STK11, RNF31, HSPA1B, PRKCD, NMT1, ATP6V0E1, PGAM5, ITGAM, NONO, IFI27L2, PHLDA2, TSLIG3A, OSBPL7, PCBP2, CRADD, CASP6, CUL2, CUL3, TFRC, GFRAL, DLD, CX3CR1, ATP6V1G1, IFNAR1, APPL1, CASP1, IL2, MTMR9, SFRP1, COL2A1, MLKL, CDC37, ENO1, MIF, UBQLN4, RETREG1, VEGFA, GGA3, PTTG1IP, AP1G1, KIF1B, CD74, MAP2K5, NHERF1, BOK, PRKDC, AP3D1, GSS, TRAF2, PLAUR, SST, NOX1, DBH, LEP, TYK2, TRAP1, HSP90AA1, SIAH2, RPL8, FZD9, MAPK14, MRTFA, LRP1, S100A8, P2RX4, IL18, DDX3X, PIK3CD, PTGDS, PRKCZ, MYH9, VPS26B, STYXL1, MAPK15, CDKN2D, AP1B1, PHKG2, NOTCH3, IFNGR1, TMEM161A, TNFRSF1A, CDK11A, TXNDC12, GRINA, IL20RA, RHOT1, NUPR1, CCAR2, HACD2, PAFAH1B2, RAB34, SREBF1, DRAM2, PHLDA3, PDK2, ITGA3, BID, PTEN, FDFT1, DAXX, FGG, ADORA1, ALOX12, LAMC2, PLA2G4A, NGF, PRKCA, HMGB1, USP36, SIK1, CDK4, ILK, TNFRSF10B, MSX1, CBL, TP63, PCK2, NAPSA, S100A9, MYBBP1A, AURKA, MAGEA3, PDCD6IP, EGF, LAMP1, CFD, GLI2, FN1, RNF186, PTRH2, IFNA1, PRKACA, ITGB1, BIRC2, DEDD, QARS1, SGPP1, MAPK8IP2, SLC11A1, ZC3H12A, RB1CC1, FAS, MAPK3, TRIM65, CD14, CLU, ARL8B, FOXF1, LIPT1, HERPUD1, DPF2, PARP2, CASP2, GNS, PTGIS, CDH1, CTNNA1, CD38, CTTN, ATP7B, RASIP1, MAEL, VTN, KDM1A, PAK1, MAPT, CTSC, DAPK1, NQO1, HDAC1, TFPT, NOG, ITGB3, LAMB3, IL33, PROM2, ATG5, GCLC, ATP6V0D2, BAD, GPSM1, ROCK1, LAMTOR2, PLAGL2, TEX264, TRIM21, IKBKG, CEBPB, RFFL, SNRNP70, CXCL8, HRC, CEACAM5, GFAP, BTK, CD5, SHARPIN, ACO1, ITM2C, PPM1F, EPHB6, KAT5, CDIP1, ABHD4, HNRNPK, BAK1, OLFM3, TRIML1, UCHL1, CRIP1, PPP3R1, EYA1, WDR81, KLHL3, SLC17A5, FDX1, ULK1, PDCD4, RB1, STAT6, SLC39A8, MFN2, ATP6V0B, PHF23, MAP1LC3A, POLDIP2, TBK1, NDEL1, ATP6V1E2, S100A4, KIT, TMEM59, KXD1, TNFAIP3, EDIL3, PPP2R2D, DNASE2B, MIA, NRBP2, GLS, PIP4P1, IFI27L1, CTSK, OPA1, SCRT2, ZMPSTE24, PTPN11, BRCA1, CLNK, IL6, PRP4K, DELE1, ITPR3, GSDMC, CDC42, PPT1, CASP4, PLK3, PRKCQ, CLN5, GLB1, HMGA1, ITGA8, MOAP1, BRAF, CCK, MTF1, LPAR2, ASAH2, EDA2R, PRDX2, TNFSF10, VPS33B, LZTS1, MTCL2, SNAI2, MAP3K7, IL10, ATP10B, TP53INP2, UQCRC1, RNF34, CDCP1, TLK2, TNFRSF19, MET, YAP1, UACA, HIPK2, TRIML2, CDK6, QSOX1, MAPK11, AP1M2, WNT4, LRSAM1, PPP1CA, TSC1, STK4, STAT5A, DAPL1, BCL2L11, NLRP7, DPP4, USP21, ACKR3, LIPA, RYR1, ATP6V0A4, PAK5, CTH
Column: medi-105-e46923-s001.xlsx-Table_S1-PCDRGs-AATF

Paper: PMC12778093
